Paper: PMC2822537
Gene lists read by software from the paper's tables and supplementary files (Rummagene). Names were converted to human gene symbols, whatever the organism studied; row order is not kept.

Column: 1471-2164-11-S1-S9.nxml--Gene_Symbol
Caption: SFGM we selected four SNP markers covering the genomic region between 23, 333.55 and 2**4**  Correlation analysis of DNA copy number and microarray expression data for the TNFAIP1/POLDIP2 SFGM and ERBB2 CRPPY2TMEM97IFT20TNFAIP1POLDIP2TMEM199SEBOXVTNSARM1SLC13A2FOXN1RPL19STAC2FBXL20PPARBPCRKRSNEUROD2PPP1R1B**STARD3TCAP**PNMTPERLD1ERBB2C17orf37GRB7IKZF3ZPBP2GSDML
Genes (25): CDK12 ERBB2 FBXL20 FOXN1 GRB7 GSDMB IFT20 IKZF3 MED1 MIEN1 NEUROD2 PGAP3 PNMT POLDIP2 RPL19 SARM1 SEBOX SLC13A2 STAC2 STARD3 TMEM97 TNFAIP1 VMA12 VTN ZPBP2
